Paper: PMC8048883 (part 1 of 3)
Source: Rummagene, which extracts columns of genes from supplementary tables. Genes are given as human symbols even where the study used another organism, and not in the table's order.

Column: table2.xlsx-Sheet1-emt_symbol; table1.xlsx-Sheet1-emt_symbol
Caption: Click here for additional data file
Genes (32): CAPG PPIB FLNA FERMT2 TPM4 SERPINH1 BASP1 TAGLN ITGA5 MYL9 TGFBI ITGAV TPM1 TGM2 LGALS1 THBS1 COPA DPYSL3 MCM7 TPM2 CD44 CALU PDLIM4 PLOD3 DST ENO2 ITGB1 LOX VIM LAMC1 PLOD2 PFN2

Column: table3.xlsx-Sheet1-gene_symbol
Caption: Click here for additional data file
Genes (1777): IPO5 PIN1 TF WBP2 TNFAIP2 HSD17B12 PDIA3 CLTCL1 TMF1 TALDO1 YLPM1 SF3A3 CCT7 RAB32 POLR1B LARP4B GFAP GDI1 MSN RPS6KA6 PGRMC2 RAB5A NARS1 RARS1 LAMB1 GIGYF2 MYL12A HSPA4 NONO MPHOSPH10 RPL3 ZCCHC8 ZNF706 ATP1A1 RNF40 LOX TBL3 UBXN1 SFXN1 C2CD3 MATR3 EFHD2 COPB2 H2AC12 KRT78 NASP TP53I3 SMC1A MAN2A1 STXBP1 PAFAH1B1 YWHAB SSB MRTO4 RPS8 DDX41 RIGI CCT6A BLVRA GFPT2 PAPSS2 SUCLG2 DDX39A RPS6 RRAD HMGA1 EIF4EBP1 CAPZA2 EPS15L1 UBE2L6 ST13 RPL24 DUT GOLGA4 HADHB GFPT1 PDXDC1 PM20D2 MTREX IFI16 COTL1 PSMD4 GOT2 USP14 PRPF19 PSIP1 CCT2 AGPS RAD23A ZRANB2 PFDN6 RBM39 HNRNPF MAST2 ZNF638 RANGAP1 KRT24 PCBP1 ACTN2 GNAI3 PGAM5 MCM3 MMUT ALKBH5 TRMT1 HSD17B10 PPP6R3 CHORDC1 STMN1 NAE1 FLNA NIT2 ACYP1 ETFA CLUH KRT19 CFL2 EIF3F AIP TNC KIF5A KHDRBS1 HSPA8 PLCG2 ADSL DES CHMP7 KRT7 AIMP1 COX5B PGM3 OGT FAM120A NIBAN2 PSMD2 PRPSAP1 SHMT2 ECI2 MCM7 PABPC4 EXOC8 C1QBP SPATS2L QNG1 UBE2M CNTNAP2 NUFIP2 HSD17B4 EHD2 DBN1 ALB UBA6 CORO1C XRCC5 RAD23B RPL10 ITCH TGM2 BAG6 DDX18 PNP SHMT1 HSP90B1 VPS29 CCT8 CLIC1 PYGL RAB3B SNAP23 CD44 RAP1B PSMB2 NCLN CPNE3 GOLGA3 SYNCRIP ANKRD30B UBE2V1 TRIOBP PSMD3 RCC1 RBBP4 TOMM22 CLPX DNAJA2 PACSIN2 UBE2T TYMS SPTB PITPNA IDH3A RPL35 SSR3 CFAP20 TAF6 ACP1 CKAP4 ZC3H18 SSBP1 EIF3L NPC2 SND1 FKBP10 SUGP2 LMNA CSTF2 USP15 TRAF1 TIMM23 LRRC59 TMPO PAPOLA LRPPRC RPL18 AHSG RANBP1 GPD2 MACROH2A1 P4HA2 CIAPIN1 PSME1 GET3 EXOSC8 TUBB2A POTEJ CDK6 AHCY GINS1 RPL4 UPF1 UBAP2L DFFA ATXN2L CLIP1 EIF4A2 SNX12 LMAN2 KRT85 GBP1 RTN4 HNRNPR IGBP1 SART3 ARPC3 SPTBN1 UBA7 CRK KRT8 MLEC PSMB7 RPS2 TMOD3 EIF5 OTOF DPP3 ENSA PDCD11 ILF3 ACTR2 RANBP2 EIF4G2 MYBBP1A TPP2 RRP1B RPS14 VAT1 PPP1R18 PLXNB2 STOM GID8 SF1 PARK7 AHCYL1 ABCF2 TXNDC5 TXNDC17 MNAT1 SEC16A TRMT10C MTHFD1 GORASP2 ARCN1 FAM114A1 S100A16 ATP5ME PYGB SURF4 RPL27 CNOT12 GRWD1 MAP7D1 KLC1 SLFN11 DHX36 NCBP1 IPO4 CDK1 APEH ERCC6 GCC2 ACAA2 UBA2 MFN2 SNU13 PYCR1 PICALM CYCS KRT2 PSMB6 EIF6 KRI1 SYTL2 ATXN10 PPP2R1A GNAI2 VTA1 EEF1B2 SLC7A5 ARPC1B SHCBP1 GSTO1 VASP ACY1 PEBP1 DCTN2 PDCD6IP PDLIM5 C11orf58 RBM15 PRR14L JPT2 AAK1 PGM2 PITPNB TUFM HLA-A AP3D1 PRIM2 VDAC3 ACTBL2 ME2 TMEM263 NUP93 POLR1C KRT4 POLR2A SPATS2 XRN2 BAG3 XRCC6 THOP1 DRG1 HNRNPA3 GMFB IFIT3 PLAA SGTA SEPTIN7 CTSC SLC25A24 SEPTIN11 KPNA2 APMAP PLOD2 CHD1 RPN1 FABP5 CLTB ITGA3 GPKOW EIF5A TUBB4B MCMBP RPS5 KRT28 BAZ1B GDI2 P4HB SYNJ2 UPP1 PKN2 OAT KRT72 NOP58 RPL36AL BANF1 JUND CUL4B GNL1 BAG2 YTHDF2 NME1 EIF3A ARAF DNAJC9 NHERF1 SF3B2 MRPS22 NOP56 SH3GL1 NMT1 PNPT1 PRPS1 ADPRS ATP5F1C RPS28 PA2G4 HSPE1 NDUFV2 TAGLN3 IPO9 UBL4A SNRNP70 EXOC4 HLA-B MTHFD1L PSMD6 PSMB1 COX5A MYL9 MYO1C SAR1A NAA15 TUBA3C CTSD UQCRB CTNNA2 GSPT1 RFC3 ATP6V1E1 ITGAV NME1-NME2 FUBP1 DNAJB4 CHID1 EIF2AK2 XPNPEP1 EIF4A3 PPIC CDC42 DECR1 SPAG9 PDLIM7 UGP2 SAE1 CBX5 ARF4 RPL12 TMEM109 AP2S1 SMCHD1 PLP2 EIF1 QDPR CCAR1 GAPVD1 TXLNG STIP1 KRT18 NRBP1 TAF15 SF3B1 UBQLN2 TDRD7 ANXA11 SMS PDIA4 RACK1 CBFB ALCAM RAB13 MAVS DNAJB1 PAWR NOMO3 SUGT1 HSPA5 RAB6A ETF1 PCBP2 SF3B3 NUP107 ECH1 SMYD4 RBMX KIF1B PGD GEMIN5 TRMT112 RPS19 EFTUD2 SNX6 TPM4 HKDC1 HSPB1 CSTF1 TIMM44 FKBP5 PFDN5 ARHGAP21 GLRX5 NUP37 PSMC4 AARS2 PABPC5 RHEB MAPRE1 RHOG DNMT1 GTF2I RPS20 SRSF2 FKBP1A CAVIN2 DNPH1 IFITM2 FSCN1 ESYT2 ALDOA DTD1 CDKN2A PSMC2 ACOT7 RALA MDC1 S100A11 GGCT PGAM1 SEC31A EPS15 PPIL4 GRHPR KRT79 RIPK1 PDCL3 CNP MCCC2 MYH9 SUPT16H RBM10 UBE2O PRPF3 SNRPD2 WDHD1 RDH11 DIAPH1 PPID ZC3HAV1 SEC22B RFLNA ERP44 NUP188 S100A6 KIF5B MARCKSL1 FARSA MT-CO2 LRRC47 RAB10 CAV1 NDRG1 THBS1 INA KPNB1 ATP6V1B2 GATAD2A PFN2 COG4 POP1 CCDC50 GPS1 ROCK1 ALYREF MARCKS GLIPR2 ACTN1 KDR SHPK CALU ATP6V1H EPB41L1 GNB1 DDX46 ABCE1 ZYX ARPC5L NIN PKP2 NPM1 MYH11 EHBP1 OPA1 TOMM34 SLAIN2 DYNLL2 GNPNAT1 IMPDH1 AP2M1 NIBAN1 TOMM20 PTBP1 TFRC SLC2A1 SMARCA4 CTSA YBX3 PPM1A NUDCD3 SLC25A13 EIF4B MAT2A PSMB4 YWHAE RPS13 FUS DHX8 HSPA1L RECQL ZC3H15 SUN1 EEF1A1 COPZ1 PSME3IP1 PDAP1 YBX1 TGFBI POLR2H CLNS1A RCN1 LMNB2 DDAH2 TBCA HDGFL2 PCNP PURA PSMC1 FAM184A RPL8 MYO1B PPFIA3 EIF2S3 HPRT1 TFG DNAJA3 DNAJA1 UQCRFS1 RAB1B RFC4 UBE2L3 PDHB RPS27 NEDD8 RUVBL1 CAPN1 ADAR JUP ATP2A1 NDUFS2 FXR1 DDOST DCXR IDE DYNLRB2 CHRAC1 PSMA5 TXLNA RAB14 VPS26A LCP1 DDX3Y PFDN2 HNRNPK SPTLC2 ASPH DNM1L RPS3A MBOAT7 LAMTOR1 LARS1 ZMPSTE24 PRPF8 TRA2B DHRS1 LARP1 ARPC2 IKBIP DDX49 ACAT1 TBL2 CNPY3 ACADVL PPP4R2 GLRX3 TJP2 ACTR10 VIM FER1L6 IFT74 EIF3I NUDC EEF2 GRPEL1 ABCF3 PALS1 GOLIM4 SRP19 CCT4 SH3GLB2 LTA4H GART DDX3X RAB1A CTNNB1 DDX60 CHMP5 GNAS KRT77 PFAS SLFN13 RPL35A HNRNPL PSAT1 FAU SRRT ACSL4 DNM2 ATP2B4 HLA-C KIF11 VDAC2 SNX4 S100A13 ACSF2 MAP4 RMDN1 IFT172 RBM25 PRKCA ARFIP2 ARFGAP3 UBA1 NSUN2 FSTL1 RTCB CS SSR4 PSMC6 SEC63 BLM PMPCB PCK2 HTATSF1 RPL5 CLASP2 CLTA ELOC RBM14 PODXL UQCRC1 FEN1 PSMG1 G3BP2 PDLIM1 VPS35 RIPOR1 HSPD1 SNX3 ACTR3 ABCF1 WDR1 FLOT1 RER1 CMTR1 LDHA SMC4 ADH5 CBX3 POLR2E CNDP2 PHB2 MRPS6 IGF2BP3 PGM1 BCAP31 TIAM1 ERH MRRF CAPZB STX5 SSRP1 PPFIA1 P3H2 ACSL3 NT5DC1 RAB11B EPHA2 DDX6 TRIM28 RAB18 HYOU1 YIPF5 TMED9 TUBB4A HMMR SF3B4 YKT6 ATP5PD MYO6 SARM1 VCP CSNK2B H4C9 EXOSC7 GSK3B GOLPH3 SERPINH1 ATP2A3 SEC61A1 MSH6 EIF2B3 RPLP1 RBM4 SRSF9 FLT4 PUM1 TSPYL1 IQGAP1 SKP1 PGK1 DTYMK XPO5 TCP1 RBM17 ARPC5 CTTN NUP88 STX7 SH3BGRL3 TP53 RPS18 CRIP2 CPSF7 DYNC1I2 TAB1 ANXA1 HADHA SPAG5 PFDN4 PDIA5 PSMD5 SRP9 CCT6B EIF3E COPA GMPS AP2A2 RPN2 TUBB3 CROCC TOMM6 PAK2 NDC80 YARS1 EML4 KANK2 CSTB EIF2S2 KRT15 PRKAR1A RHOT2 MYO9B CUL2 ZW10 VBP1 HSPBP1 POTEE ELOB TSLIG3B PFKL YWHAH RPAP3 DCPS ALDH1B1 ZNF185 NUP214 MVP PPP1CB NR3C1 LDHB RPS21 ATP2B2 SRSF1 CPSF1 SLMAP AP1B1 NEU1 KIDINS220 NUCLEOLIN GPHN ENO1 DNAJB11 TBL1XR1 LMNB1 PTCD3 SEC13 SFXN3 ARFGEF2 KRT14 POLD1 HDLBP CYB5A BZW1 MX2 PTK2B RFC2 RPL23 CPT1A ADGRE5 SYNM LSM3 RPL7 PSMA7 CLIC4 ENO2 PDHA1 DBNL SCAF11 ATL3 RPS11 DHX9 EHBP1L1 NAT10 H2AZ2 NUP98 PMPCA MANF PRKCD PTPN11 GIPC1 CLPTM1 NUCB1 ASPSCR1 EIF4G3 MYL6 RSL24D1 FIP1L1 RPL32 ANXA3 GSS SUPT6H HSPA4L CDK5RAP2 L3HYPDH CYB5B RPS4X GOLGB1 PSMD12 TPD52L2 CDK5RAP3 GNG5 SMARCC2 NFKB2 EPG5 DHX38 SMC3 TMX1 DIS3 GBF1 KRT84 TUBA1B TPI1 PDS5B SF3A1 SRPK1 ALDH1A3 CRKL RAB8A ARFIP1 EXOSC10 AP1G1 HSP90AB1 NUDT5 MX1 SP100 TMED10 CKAP5 ANXA6 CCAR2 VARS1 ESYT1 ARF3 PBDC1 PRDX1 STK4 ATP6V1A TXNL1 COPB1 MCM4 TCOF1 LAS1L NME7 ITGA6 DHCR7 APOL2 DDX17 ITPA SEPTIN9 CLIC3 PPIB RPL21 PPP1R13L TPD52 MDH2 NCEH1 AARS1 SFN SNW1 ITGB1 TUBA1C AP3B1 TRIM25 EXOSC6 TRAF2 FAF2 PPIF CDK5 STMN2 HMOX2 RPL31 ENO3 HCFC1 PALLD TSR1 KIFC1 CAPG COPS5 SNRPC SERPINB1 SLC25A22 ATP2C1 SLC25A5 SRC SEC23IP LMCD1 ERLIN1 VDAC1 SERPINB6 PPP1R8 CAND1 ATIC PDIA6 RPL23A SRP14 CAND2 PSMD14 PCM1 PSMD13 PPP2R5D HINT1 SCRN1 AACS UGDH ACTN3 HSPA1A ACO2 OXCT1 PRDX5 AP3S1 RRM1 RPS6KA3 DEK RAB23 PRDX6 PREP WTAP H1-0 TNIK FERMT2 SERPINB8 EHD1 ATP1A2 EIF4H RNPS1 SNX2 TACC3 DHX30 BSG EHD4 CAP2 RPS7 MAP4K5 SPTLC1 RABEP1 CAVIN1 PANK4 PITRM1 NAPA TAX1BP3 HM13 UBE2K COPG2 RAB35 RPL13A RAD50 LGALS3BP HDAC2 IFIT1 CARMIL2 STK10 NUP205 BAIAP2 MTA2 RHOA KPNA4 ABCA7 DOCK7 NUP35 MEAK7 SMU1 CETN2 GSTK1 MTAP MYH10 LRRFIP1 RPLP2 ALDH2 MPRIP TNPO1 ECPAS F3 NUB1 C12orf57 PML TRAP1 PPP1CA PABPN1 TTBK2 VAPB MAGED2 RAC3 MRPL40 OSBP IDH2 GINS3 TARS1 SFPQ ATP5F1A USO1 POLR2C SCAMP3 PLCB4 CTPS1 RNASEH2A ARHGDIA IGF2BP1 PEPD LSM2 SCFD1 AKR1B1 PPIA HSPA14 EBNA1BP2 AGTRAP CLTC NDUFA10 KLC4 SNRNP200 ATP5MK WDR44 CD2AP SRSF6 POLDIP3 TUBA1A IFI35 HNRNPA0 TJP1 NDUFS3 LAMC1 NUTF2 RRP12 FH H1-5 EIF2S1 CCDC141 YWHAG PSMD1 AP1S2 CAP1 HUWE1 SAAL1 OAS3 WDR5 BOP1 ADK KRR1 PTRH2 SMARCA5 CD47 DRG2 USP5 PLOD3 DDB1 MRPL12 SCP2 NUP133 TBK1 RSU1 EDC4 AKR1A1 CLPP FKBP8 OGFR SNRPF KARS1 ANXA5 AARSD1 MYH14 RPS17 UBE4B DARS1 DNAJC8 SNRPD3 MT1E CYFIP1 SLC3A2 GLG1 IST1 ITGA5 EZH2 MCM2 ZNF326 VAMP3 ARHGEF1 PUF60 RRAS2 ATP5F1B MIA3 PRMT5 DAXX EZR CCT5 ATAD3B DTX3L CDC37 GNPDA1 PLOD1 GNL3L COPS4 CSNK2A1 HNRNPD CDC5L TK1 RPS12 PSMD7 DUSP3 EPB41L2 TPM3 C14orf119 NEFM ALDH9A1 PLEKHA4 KIT H3C1 ANXA2 STT3B PDS5A FHL2 GNL3 IMPDH2 P3H1 MRI1 PRP4K ATP6V1F CCDC6 NPLOC4 RPL17 CSDE1 ALDH6A1 SEPHS1 AP2A1 NUP155 DLG1 YWHAZ EIF3B GNG12 UGGT1 PNPO TRIP11 PPP2CA PHGDH SLC35B2 ACTG2 RPL7A PARP14 ANXA8 NUP153 CAPN2 NLE1 SBDS PSMB5 PKM GRB2 FKBP4 OPTN CAPRIN1 DSG2 YTHDF3 COPS3 FTSJ3 NUDCD1 PDGFRA ERC2 PLIN3 CTSZ ME1 EDF1 NUDCD2 CAPZA1 TPT1 PLEC ASNS RABGAP1 ALDH18A1 HNRNPAB SPECC1 NOLC1 NAP1L4 L2HGDH CARS1 LUZP1 VCL BZW2 RPL37A SQSTM1 MACF1 TOP2B CDV3 PRPF6 RPL22 RPL10A MAD1L1 SARNP MYG1 TWF1 AGK CBR3 PARP1 UAP1 UBQLN4 DR1 DDX50 KIF1C SAFB2 GLUD1 FKBP3 ACAT2 BAX COX17 DSTN SMARCA1 PSMA3 MME UBR4 STT3A ELAVL1 TAGLN2 GOLGA1 IPO7 ATP5MG GAPDH MYO18A SYAP1 WARS1 PTMA DDX19B ATAD2B GANAB PCNA PNN PHB1 UBE2V2 FBL PRIM1 UBE3C G3BP1 KIF15 ACTB FARSB VTI1B GOT1 CCT3 NENF GOLGA2 KIF20A KYAT3 ZFR SNRNP40 PSMA1 EPB41L3 OLA1 ANLN SOD1 PIK3C2A ISG15 FLII ATP5PO KRT9 UBQLN1 PRPS2 GTF2E2 TXN TUBA4A HSP90AA1 TUBB RSL1D1 FNDC3A FUBP3 SERBP1 RAD21 AK9 AHSA1 RPL13 PRDX4 ACADM PTGES3 ATP1B3 OXSR1 RFC1 EIF3D STAT6 EXOSC4 COPG1 SUPT5H THRAP3 HSPA2 GSN PELP1 XPOT HNRNPH3 RPL29 PHF5A RTF1 DHX15 PLXND1 PRKCE ERP29 TGOLN2 TOP1 LETM1 PDCD5 SMC2 FILIP1L ATP6V1G1 C9orf78 ERO1A ROCK2 TM9SF2 PATL1 XPO1 ACTG1 P4HA1 PABPC1 COPE MIX23 ACLY IGF2BP2 PRPF40A KIF2A TTC1 PAICS FHOD1 RCC2 KIAA1549 ECHDC1 HGS SRP68 PRRC2B PRKCI AP1S1 PKN1 UQCRC2 WDR11 KRT1 ADRM1 NAGK SH3BGRL PFKP HCCS AP2B1 AK3 HIBADH DDX21 CLINT1 ALDH4A1 HK1 KIF2C PDCD4 ATP2B3 KTN1 TOMM70 H2BC3 SCYL1 MYOF SART1 DPYSL2 CHCHD3 QRICH1 KPNA1 CHD4 KRT75 PRDX3 TCEA1 PGLS MINK1 ACTN4 CUL4A RNH1 ANKFY1 SON SMTN KRT10 ELAC2 RPSA OGA NDUFS1 PES1 CHD5 NNT IDH1 DDX23 ARHGAP1 CSE1L RPTOR DPYSL3 PLS1 KPNA6 HMGB2 PRPH PRKCSH LSS RACGAP1 ANXA4 LUC7L2 LGALS1 MTDH HSPA9 LAMA3 PPP2R2A RPLP0 TUBB6 AXL SPARC RNMT NSFL1C G6PD RIC8A H1-10 MATN2 RTRAF SLC25A6 GSTP1 PLS3 NBN YAP1 ZNHIT6 RRBP1 GSDME FXR2 PPP1R12A RPL11 DKC1 PPP4R1 RUVBL2 EMD WBP11 GLS DHX16 NDUFB11 KHSRP PTGR1 DLGAP5 DNAJC11 CTSB ACTR1A ACBD3 CTBP2 KRT17 DST RPL36 CACYBP SLC25A3 GTPBP4 CCDC22 COIL EEA1 PYM1 MRPL11 SET TAOK1 CNN2 MAP1B NUP54 LAP3 TKT DLD DNAJB6 RPL27A EIF3C SMNDC1 SRRM2 ATP2B1 KIF4A AIFM1 GLOD4 EEF1G ERCC6L2 BTF3 MPDZ ATAD3A RDX SPMIP7 SEPTIN6 KRT80 ARHGAP35 ETFB EIF3M LUC7L3 CD99L2 PPFIBP1 CAT CSTF3 YWHAQ CNN3 NEMF TBC1D23 WDR18 HNRNPH2 RPA1 RPL9 NOC2L SRRM1 DYNLL1 RELA DYNC1H1 PALM2AKAP2 TBC1D15 AFG2A TPM1 WNK1 DNTTIP2 RPS24 DIP2B RPS3 RAN TP53BP1 SRSF7 CBR1 MYO1E OTUB1 HNRNPC SRSF5 STRAP ANXA7 DLST SAMHD1 IARS1 ACACA RRM2 ATXN2 NCAPD2 ATP5F1D NQO1 TBCD ACTL6A NUMA1 SLC16A3 HSPH1 MCM6 PRDX2 CANX AHNAK GALK1 PSMC5 NOP2 CUL3 PSMD11 AKAP12 SLK HAT1 EIF2A UBA3 CCDC47 RO60 COLGALT1 PFDN1 HNRNPM RPS15A TIPRL CASP3 SRP72 POFUT1 SRP54 SAFB TMSB4X SRPRB UTP18 RAB5C SPART DYNC1LI2 SQOR NLN MEA1 EIF3J RPS26 PPME1 EIF4A1 KRT12 HUNK PBK RAI14 H2BC9 ADNP BASP1 CALM1 FLNB GNB2 SUMO2 ZHX2 NTMT1 DENR CFL1 SMG8 GMPPB STAT1 DCK PPM1G TPM2 DNAJC7 LANCL2 KRT6A PFN1 EPRS1 CALR CDKN2AIP USP10 CCDC88A RPL6 ATOX1 PDLIM4 MAPK1 NACA HNRNPA2B1 HDGF ECHS1 ATP2A2 CCDC18 CTNNA1 SUB1 ICAM1 CPD TCAF1 PPA1 ACO1 PSMA4 DAD1 BUB3 STOML2 DDX5 FNDC3B LASP1 RAB7A RPS25 KLC2 RRP1 PRPF4 RNF20 TOP2A

Column: table3.xlsx-Sheet1-emt_symbol; table4.xlsx-Sheet1-emt_symbol
Caption: Click here for additional data file
Genes (38): CAPG FLNA LOX TPM4 CALU LAMC1 SERPINH1 ITGA5 THBS1 TGFBI DST ITGAV MYL9 PLOD3 TPM2 MATN2 TPM1 VIM PDLIM4 COPA PPIB LAMA3 FERMT2 CAP2 ENO2 ITGB1 TGM2 BASP1 LGALS1 SPARC DPYSL3 PLOD2 FSTL1 MCM7 TNC PFN2 CD44 PLOD1

Column: table3.xlsx-Sheet1-tgfb
Caption: Click here for additional data file
Genes (1623): IFT172 ALDH1A3 PDHB ARFIP2 RPL31 DNAJC9 RHOT2 AIFM1 PDXDC1 EIF4B MAPK1 STT3A PLS1 RPS4X P4HA2 VAT1 IDE TGM2 TMX1 IPO7 AIP RPN1 UBA6 VPS26A PML SLK PDIA3 ARHGAP35 SLMAP NUFIP2 LSS RPL21 LSM2 CDC5L DRG1 SPAG5 ITPA ABCA7 SEC63 XRN2 ABCF1 NSUN2 RAD23B RSU1 TIMM23 PYGB CBR3 RAI14 DTYMK SRRT PALM2AKAP2 ASNS RACGAP1 PPFIA1 PEBP1 VCL TCEA1 PYGL CFL2 GBF1 MBOAT7 GALK1 POLR2C ST13 ARPC3 RPL23 RPL13A NDUFS2 AARS1 SFPQ CAND2 C1QBP GLG1 C14orf119 COX17 COG4 KRT7 ALDH18A1 ACAT1 TIAM1 XPOT ROCK2 TOP1 SRPRB VDAC2 GBP1 TBC1D23 SCAMP3 HSPD1 KIDINS220 RAB18 PARP14 EBNA1BP2 YWHAZ NDUFS3 PLXNB2 PSMD1 CDK5RAP3 ERP44 PLOD1 TCP1 ETF1 DNTTIP2 TUBA1C RIC8A GTPBP4 HDGFL2 SUPT16H UBE2L3 ACTN2 IST1 PTK2B LSM3 CSE1L NUP133 ECPAS GIGYF2 ILF3 HNRNPH2 CCDC50 LARS1 PGD PA2G4 SMC3 PGK1 FXR2 NOP2 KPNB1 CSTF1 IQGAP1 CDC37 AGTRAP DRG2 ANXA3 USP10 GCC2 PNPT1 NOP58 PSMA7 HGS S100A11 NUCB1 BAG2 STX7 PDGFRA ATP6V1G1 PFDN2 RAB32 RPS3A ANXA6 EIF4A2 DDX21 MRPS6 ASPH HMGA1 PFKP SHMT1 PLAA ACTR10 PDS5B RPS27 SCRN1 CFL1 RPLP2 NTMT1 MRI1 DNAJB6 KIF15 HNRNPR POLR2A GPD2 SARM1 MNAT1 FAM114A1 LMNB1 L2HGDH USP15 FUS MDC1 GINS3 ELAVL1 EIF3F NUP37 TP53 ROCK1 FXR1 KRT84 SUMO2 GRWD1 EXOSC7 ZC3H15 FNDC3A DEK PLEKHA4 YBX1 RSL1D1 KRT24 EIF4G3 MATN2 SLC25A5 PKP2 TOMM6 NUDCD3 SLC25A6 RPTOR ACTG1 IPO5 OXSR1 DSG2 COPS5 GDI2 CNOT12 GRHPR DIAPH1 ADAR S100A16 RPS3 HSPH1 MLEC KPNA2 SRP19 TAGLN3 TPM1 SPTLC1 DIP2B SCAF11 NENF LRRC59 ZNF185 TBL3 PPP2R1A VTA1 RAB5A YWHAB CCDC22 ATP6V1F PPM1G GEMIN5 ACTR3 PSMC4 EXOSC10 CHCHD3 MINK1 GNPDA1 RTCB EHD1 CSTF3 DHRS1 PGLS DYNLRB2 BANF1 DDX23 UPP1 NT5DC1 YLPM1 SEC31A DYNLL2 ARHGEF1 FER1L6 STIP1 CMTR1 SPTLC2 RTRAF XRCC6 NDC80 TUBA1B NDUFV2 EPS15L1 HSPA4 EIF4G2 CCT6A ALDH9A1 ECH1 RAB3B CNN3 MANF CLIC4 DHX15 FKBP1A IPO9 AHSG TBCD MAN2A1 SMYD4 DLST MRRF TJP1 ITCH PRMT5 RUVBL1 ARF4 UBA2 MYL9 OAS3 AP3D1 AP1B1 DHX8 HADHB MX2 HDGF KRT6A ATAD3B GNAI3 DDX19B STOM MRPS22 DBN1 MT1E ANXA5 WTAP NCBP1 PHB1 CAPN1 CTBP2 DHCR7 SHCBP1 COX5B TALDO1 ARHGAP1 PPP1R18 PDCD11 SNAP23 PPP1CB PELP1 SLC25A22 PSME1 KIF2C NPM1 SNX2 FILIP1L UBE4B NIN PTGR1 SCP2 DNAJA1 MAP7D1 NAT10 PCK2 SERPINH1 ARF3 SSRP1 NCLN SH3GL1 UBE2T NOC2L EEF1B2 SMC1A NOMO3 EIF3J PPIL4 KIF1B PLS3 MRPL12 SSR4 PATL1 SYAP1 APEH ADSL NMT1 PFDN4 SLFN11 TBC1D15 CCT4 YAP1 ATL3 RCC1 ALB KRT15 DDX5 PARK7 SF3A1 EIF3E TGFBI CRK PRKCA TAGLN2 TBL1XR1 VARS1 ANXA4 PLCB4 RARS1 PCNA SRSF9 PLXND1 KRT79 PEPD SKP1 PICALM CBX5 CHORDC1 HDAC2 IGF2BP2 DUSP3 HNRNPL RAC3 PFKL DDX60 ISG15 SND1 RHEB DHX30 RIGI SLC35B2 HTATSF1 GLIPR2 GOT2 SMCHD1 RAB14 LUC7L3 CNP ARHGDIA CCT7 EIF2A SMU1 PM20D2 LAMB1 RAB11B PITRM1 TRMT1 GOLGA2 SAE1 ARFGEF2 PHGDH TKT RAB10 CCDC6 PSAT1 SYNM WARS1 CALM1 RPS25 CSNK2B ETFB POLR1B GRPEL1 PPP6R3 PSMD5 PRDX5 KRT2 DHX36 EEA1 TOMM70 MTA2 DCK SRSF5 ADNP KTN1 PRKCI EML4 COLGALT1 SRSF6 ATP5F1D RABGAP1 CAP1 MCM3 USP14 CCAR1 TAB1 FLII SERBP1 NIBAN1 ATP6V1A GTF2E2 TIMM44 XRCC5 SPATS2L KARS1 ANLN NDRG1 DTX3L PDLIM5 PSMA1 KRT12 ARPC2 SERPINB8 FKBP8 PSMC2 HNRNPK ACTN1 STRAP GSTO1 PTBP1 PGAM1 QRICH1 SMARCA4 PKN2 THRAP3 AK3 PABPN1 MTHFD1 P4HA1 ARFGAP3 ATP5MG PSMC5 SEC22B SF1 KRT75 GDI1 STOML2 RAD50 PMPCA PDAP1 HIBADH NME1 FSTL1 TPP2 GRB2 SNW1 PDLIM7 RNF20 MSN PDCL3 C12orf57 CLPX UBQLN1 TUBB6 UBE2V1 MTHFD1L MACROH2A1 RAB6A UBE2L6 RPL36 PODXL UBE2O YWHAH SNX3 OGA CCT2 COPA PLCG2 DR1 PSME3IP1 MEAK7 RRBP1 TFG EHBP1L1 PITPNA EZH2 CUL3 RBM4 PES1 EIF3L FKBP10 LAMA3 IMPDH2 ITGAV ERLIN1 RTF1 NOP56 WDR1 PPP2R5D MAPRE1 PLIN3 H3C1 ZRANB2 MYH10 CROCC ZNHIT6 OSBP UBA7 F3 HNRNPF MAST2 PSMG1 SPTB ZW10 SPART PPP1CA RAN CAT NUCLEOLIN EMD RPL22 TTBK2 CUL4A NLN ELAC2 ALCAM UBE3C MAGED2 PSMD4 GAPVD1 PSMD11 NHERF1 ATP6V1E1 MPDZ RPL27 PSMD7 RHOG PSMD14 TMED9 RAB13 TAX1BP3 AHCY BLVRA KRT77 PPP1R13L ITGA5 PDCD4 FKBP4 PNPO NEU1 GID8 ACADM GPHN IARS1 GNB1 MIX23 TSR1 NEMF PSMB2 NNT DOCK7 CLPTM1 GAPDH SRP72 FHL2 IDH2 YIPF5 FSCN1 RPL10A RPN2 RRP1 CPNE3 MAD1L1 GANAB PUM1 COX5A ALKBH5 PPME1 ALDH1B1 DBNL KIF4A UAP1 AP2B1 SPATS2 SMS SCFD1 CDKN2AIP PSMA3 LRRFIP1 ABCF2 CTPS1 ACADVL RPL5 RIPOR1 SP100 PDCD6IP EPHA2 RPL29 CLIP1 NUP35 TUBA4A SART3 KRT85 WDR5 RBMX LTA4H IFIT1 DNMT1 ATP2A3 CTNNA1 TPM3 SNRNP200 XPO5 FUBP1 GOLIM4 SLC16A3 PRPF4 AARS2 AHSA1 TXNDC5 PABPC5 TRMT10C TMOD3 QNG1 PLOD3 MCM4 NACA UBA1 TJP2 RNF40 LRRC47 CLTC PITPNB CAVIN1 NUP107 KRT28 RAB1B DAXX TMEM263 SUB1 RRM2 HSD17B4 EPB41L1 PRPF6 G3BP1 DNAJA3 SUGT1 FAM120A GNL3 SEC13 IDH3A PALS1 HSD17B10 GIPC1 AFG2A ATP2B1 GNG5 ERP29 TTC1 TUBB2A TACC3 HMMR LAS1L ATXN10 GMFB SUCLG2 MCMBP CPT1A DCTN2 INA SLC25A13 KRT14 NUDC EXOSC8 CBFB SMG8 DNM2 GLRX3 EIF3B BAIAP2 RPLP1 PTPN11 CBX3 SLFN13 ADH5 LARP4B TRAF1 NAA15 ENO3 SMNDC1 ATXN2L LRPPRC G6PD RRP12 APOL2 COPE SF3B2 NASP PRPF3 PSMA5 ACTL6A TPD52 PPP1R12A PFDN6 PPID TMPO TNIK ATP2A1 KHDRBS1 GNAS RBM25 PRPS1 POTEJ UGP2 HCFC1 CDV3 POLR1C NUP93 NCEH1 GNG12 EHD2 EIF5 PSMC6 P4HB NUP205 MDH2 VDAC1 HNRNPA2B1 MAVS ANXA8 CAPRIN1 FARSA HAT1 CCDC18 DNAJC7 ACAT2 ARHGAP21 PDIA6 GINS1 RECQL UBE2K VTI1B DDX6 UPF1 HUNK RAB8A KRT10 PBDC1 ICAM1 ALDH2 AXL CSTB COPB2 SYTL2 AP1G1 XPO1 RPS26 TCAF1 FARSB ACTN3 POLDIP3 SRSF1 CDKN2A HSPA1L GMPPB ATP2B4 KLC2 KHSRP FABP5 SFXN1 RBM10 ME1 TUBB3 VAPB HMOX2 PREP HCCS MYBBP1A PSMB4 PTRH2 QDPR EPS15 CAVIN2 ENSA HSPA9 ATP5PO TRIP11 EIF6 RSL24D1 KRT19 SPAG9 PGM2 CARMIL2 NAP1L4 MARCKS KIFC1 CLPP NARS1 LMAN2 DDX46 RBBP4 ANKRD30B VPS29 CAPZA2 ECHDC1 TNFAIP2 HK1 CLASP2 CD2AP SPECC1 FAM184A AP2A1 HPRT1 RPS28 PFAS NIT2 GOLGA3 PRPF19 DPYSL3 MSH6 ADPRS HSP90AA1 DNAJB11 PABPC1 HKDC1 CD44 S100A13 UQCRC2 LANCL2 GNAI2 TUBB4B KRT78 KPNA6 YARS1 ETFA ZNF638 ITGA3 TMSB4X RPA1 ASPSCR1 GGCT DPP3 OPTN VAMP3 RPL12 CSDE1 HYOU1 DNAJA2 CTSA OGFR THOP1 NUP54 PSMC1 SH3BGRL ALDH4A1 GNL1 YWHAQ RBM39 MTDH EXOC4 PARP1 TMED10 LDHA XPNPEP1 SHPK NBN HADHA PSMD6 ATP2C1 DNAJB4 NDUFB11 DDX18 NCAPD2 UBL4A CARS1 EEF1G NUTF2 DDX3Y CCAR2 CHD4 ITGA6 TMF1 JUND CIAPIN1 PSMD13 ANKFY1 EHD4 SNRPD3 SNX4 JUP RNH1 WDHD1 BAZ1B TRAP1 ZFR EIF3I PHF5A PPIC CACYBP STAT1 EFTUD2 CCT5 GLS TMEM109 ANXA11 LARP1 NUP153 RACK1 CAPN2 ERH ACO2 RPS8 CLNS1A RPS6KA3 PPP4R2 NDUFA10 STK4 CCDC47 CDC42 GPS1 CAV1 UBQLN2 ACTN4 CCT8 SAFB SUN1 CCT6B MMUT DES ADK TF ADGRE5 LMCD1 BAG3 PPM1A COPS3 TOMM22 ALDH6A1 RO60 KIF2A ATP5ME DDX17 PSMD3 UQCRC1 MYO1B ACLY AIMP1 IGF2BP3 AP1S2 CALR LMNB2 MIA3 TRIM25 GFAP MYO1E UBE2V2 EPB41L3 DNAJB1 KLC4 DFFA MYH9 WNK1 TAOK1 JPT2 TK1 SNRNP40 HINT1 TPD52L2 PRDX2 EPRS1 CHID1 PPP2R2A SEPHS1 DIS3 IGF2BP1 SBDS PRDX6 TIPRL COIL CNPY3 FNDC3B ATIC EIF2S1 IFI16 KRT80 RRP1B BCAP31 ZC3H18 YWHAG DHX38 LUZP1 CDK1 PPFIBP1 FTSJ3 MYH14 RPAP3 LCP1 MYO18A OTOF SRC IPO4 CETN2 SET PDHA1 TP53BP1 NUB1 ZC3HAV1 HSPA14 KRT18 GFPT1 VASP ANXA1 RPS6 RHOA CPD ENO2 SLC2A1 NUP214 RAB5C UTP18 NONO PPA1 THBS1 NIBAN2 AGPS SRRM1 MFN2 RAB7A BTF3 STK10 IFT74 EIF4H PSMB7 SNRPF TYMS HSPA4L ACP1 PYCR1 AP3B1 COTL1 DDAH2 LETM1 EIF2B3 CDK5RAP2 MX1 SQOR NRBP1 DDX50 RAB23 DNAJC11 EXOC8 ATP6V1H SFN TNPO1 RANGAP1 MME TAF15 MYH11 PKN1 MATR3 DNPH1 TPM4 OXCT1 SMARCA5 FHOD1 ALYREF COPZ1 CHMP7 TUBA1A CANX RIPK1 MEA1 RNASEH2A HMGB2 FLT4 GOLPH3 LGALS3BP EZR TXNL1 CAPG CYB5A AHCYL1 SART1 GLRX5 EIF2S2 CNN2 SNRPD2 STX5 EFHD2 FH MYOF SNRNP70 RPS7 NUP88 HSP90B1 ATP5PD GNL3L PDIA4 PFN1 GSS KRT8 EIF2S3 CLTCL1 DLGAP5 HNRNPM KIF5B AARSD1 SNX12 ZYX FIP1L1 ANXA2 EIF4A1 PRKCSH KRT1 RPS6KA6 RANBP1 TDRD7 HDLBP PTCD3 GPKOW NUP155 H1-0 NAE1 OAT LAMC1 GSN ECHS1 KRR1 WDR11 CORO1C KRT9 SUPT5H P3H1 DARS1 PSMD12 CLUH NLE1 MYL12A DSTN PRKAR1A BLM LASP1 SRP9 AKR1A1 DDX49 TM9SF2 MCM7 ESYT1 ANXA7 NR3C1 PRPS2 SRPK1 POLD1 PDIA5 H1-5 EIF4A3 GSK3B STT3B ATP2A2 PRDX3 SQSTM1 ACO1 DECR1 NUMA1 ATP2B2 FUBP3 KPNA1 TUBA3C ACTR1A PSMB6 RPS12 GET3 ZNF326 LAP3 KRI1 C9orf78 CHD1 PRR14L SUPT6H PTGES3 SMARCA1 PPP2CA ESYT2 SF3B1 GSDME TSPYL1 SF3B3 AP3S1 RABEP1 SMC2 G3BP2 RBM15 IKBIP RPLP0 TRIM28 PGM1 ABCE1 MRPL40 FLOT1 SARNP DLD VDAC3 SYNJ2 CTTN NQO1 PNN TPT1 PRPSAP1 HM13 H2BC3 KRT72 PLP2 UQCRFS1 SSB EEF1A1 FEN1 CKAP4 MTREX HSPE1 PRRC2B TPM2 USO1 TXLNG CAPZB ARPC5L RRAS2 PAPSS2 TP53I3 OTUB1 CNTNAP2 AKAP12 PSMB5 VCP AACS RUVBL2 CCDC88A NDUFS1 HSP90AB1 PRIM2 LGALS1 RFC1 PRKCD NME7 BAX CALU UBQLN4 RPS14 KIF11 RPS19 KIF5A PURA CCT3 OLA1 YTHDF3 ERO1A ACTG2 SAMHD1 ACSF2 RCN1 IFIT3 SMC4 KYAT3 PSMD2 ALDOA SRP68 GSPT1 RBM14 PSIP1 HNRNPA3 MRPL11 CD47 ERCC6L2 RPL13 GLOD4 ARPC5 TOP2B UBA3 HSPA2 HSPA8 CTSC H1-10 EPB41L2 EIF4EBP1 PCBP1 MRTO4 LMNA CYFIP1 ATAD3A GATAD2A TOMM34 IDH1 PSMA4 DENR NOLC1 PNP KPNA4 PACSIN2 SFXN3 MPHOSPH10 PRPH TSLIG3B WBP11 FERMT2 SLC25A24 SLAIN2 HSPA1A SERPINB6 DHX9 UGGT1 APMAP PRPF40A EDF1 RTN4 TNC ATAD2B ACYP1 COPG1 DKC1 PDLIM1 POFUT1 SMARCC2 CPSF1 CHD5 EIF3C PPFIA3 COPB1 MCM2 TRAF2 MARCKSL1 YWHAE DYNC1LI2 MYO1C CUL4B EEF2 RRM1 SEC61A1 NUP98 TUFM ACBD3 ATP1B3 RPL23A MYO9B GOT1 GFPT2 BSG ARPC1B CAND1 CDK6 VIM ECI2 DHX16 MAP4K5 PFDN5 HNRNPH3 ITGB1 UGDH RPL11 TFRC UBE2M LUC7L2 SMTN PKM RPS20 CBR1 MAT2A SYNCRIP RPL4 EXOSC4 RPL36AL CNDP2 EIF1 COPG2 RFC2 CLINT1 GART PPP4R1 PGRMC2 NUP188 PAK2 AP1S1 RRAD DUT KRT17 SUGP2 HNRNPA0 YTHDF2 PGM3 EXOSC6 NSFL1C DDX41 ERC2 PPIB DDX39A UQCRB EDC4 PPIA H2AC12 FAF2 CLTA ZCCHC8 PFDN1 STMN1 ACSL3 HSPB1 ACSL4 DLG1 CRKL MT-CO2 L3HYPDH GTF2I CKAP5 YKT6 MYO6 EIF2AK2 CTNNB1 HSPA5 RPS17 ATP5F1C AAK1 SPARC AK9 GORASP2 RMDN1 KANK2 GNB2 RFC3 PDS5A PYM1 DCPS CLIC3 GOLGA1 SEC23IP CASP3 SRP54 LDHB ARCN1 RFLNA PAWR SLC7A5 ABCF3 ZMPSTE24 BZW1 TCOF1 KDR GMPS FKBP3 PANK4 SNX6 SF3A3 CCDC141 ENO1 PMPCB TOMM20 NPLOC4 ACTBL2 ATP5MK YBX3 UBAP2L DPYSL2 RCC2 SOD1 RPS18 HSPBP1 CLIC1 CHMP5 SEC16A RNMT KIF1C ZHX2 KIF20A NUDCD1 ARAF ATP5F1B ATP6V1B2 PGAM5 ATP1A1 KIAA1549 CFAP20 RAD23A CTNNA2 ATP2B3 TBK1 ARFIP1 TXNDC17 EIF3D RDH11 TARS1 COPS4 RAB1A SAR1A PRKCE RPS13 RPS11 RPL7A PIK3C2A DTD1 CLTB ATP5F1A POTEE CTSB VBP1 SNU13 MVP PDLIM4 ADRM1 TUBB OPA1 H2BC9 ACOT7 ERCC6 TOP2A WDR44 RPL6 PALLD RAD21 CTSZ MCM6 TPI1 LOX MCCC2 TAF6 PCNP DDB1 PRP4K PAPOLA RPL35A SNRPC PSMB1 POP1 DNAJC8 SERPINB1 RBM17 SF3B4 PRIM1 RDX BASP1 OGT GLUD1 SGTA EIF3M CDK5 TXLNA ACTR2 IGBP1 VPS35 TXN NFKB2 EIF3A RPS2 TWF1 FKBP5 PAFAH1B1 USP5 DNM1L SHMT2 IFI35 TRA2B BOP1 SLC25A3 AKR1B1 PPIF RPL9 P3H2 EHBP1 SAFB2 RFC4 RPL7 SSBP1 KIT CAPZA1 H4C9
